Source: Rummagene, which extracts columns of genes from supplementary tables. Genes are given as human symbols even where the study used another organism, and not in the table's order.

Genes (7): CCND1, CDKN2A, FOXM1, MYC, RICTOR, RPTOR, SMAD3
Column: fonc-11-740002.nxml--Primer
Caption: ColorFlash SYBR Green qPCR Kit (Thermo Fisher Scientific, Waltham, MA, USA). Bio-Rad primers ( **Tables 1**)  Primer for target genesCCND1FOXM1MARCKKSCDKN2ARPTORRICTORSMAD3MYC

Paper: PMC8548830
